Paper: PMC6604319 (part 2 of 2)
Gene lists read by software from the paper's tables and supplementary files (Rummagene). Names were converted to human gene symbols, whatever the organism studied; row order is not kept.

Column: 13072_2019_278_MOESM3_ESM.xlsx-MYC_target_genes_TET1_TET2-Unnamed_2
Genes (86): HSD11B2 PIAS1 PMVK PEA15 RAB3A MGAT2 CD63 ISCU PPIE RGS2 APC H2BC17 NUP62 TDP1 FTSJ1 GNAS FLOT2 RNASET2 MBD1 RPS5 CLP1 TCN2 TIMP2 PCNA DDX3X RAD51AP1 RPS13 TP53 NBN UMPS MLX CYB561D2 YIF1A UQCRC2 DEGS1 TIMM23B MPHOSPH6 HMGA1 RARA SLC39A8 VAPA CLCN2 IMPA2 TSPO MKLN1 DPAGT1 ENO2 ITGB3BP COPS2 SREBF1 IFI35 RNF7 ATP6V1D CXCL2 CYTIP ZNF225 H2AC17 AMD1 BBC3 COX7C GABARAP TIMM10 ACAD8 UAP1 E2F3 IFI30 ELOVL1 NACA H4C4 SEPHS2 RSAD2 ASAH1 CANX PSEN2 POLR1B VDAC2 CDK16 SCAMP1 BCKDHB MAPRE2 RPL31 TGIF2 CREB1 NFIL3 EEF1E1 ULBP1

Column: 13072_2019_278_MOESM3_ESM.xlsx-MYC_target_genes_TET1_TET2-Unnamed_4
Genes (228): ODC1 GEMIN2 MYC RAB11A H2BC21 SRSF5 CDKL3 LXN RFC2 HOMER1 SIRT1 ZNF234 WDR4 PYCARD H6PD RECQL H2AC15 STX16 NUCB1 F3 KEAP1 HSPB1 MPO FAH HADHB ERLIN1 FOXM1 AKAP10 MCRS1 WFS1 PIK3C3 DMAC2L NUFIP1 TSC22D3 PMP22 PEX6 PFKFB4 ENOPH1 ASB1 HIVEP2 TPM1 ITGA6 IRF3 SOS1 PCMT1 ATM PSME3 AMMECR1 ZNF146 PRMT5 SLC25A11 PSMB7 UBE2C ATP5PO POLE3 CBX5 CYBA PRKAB2 HSPA8 SLIT1 RBBP4 GPC1 POLR3D SNCA ACADM STAT5B RCL1 ARL1 TXN NUP88 H2BC9 NAP1L1 CSTB MAEA CREBL2 RNFT1 AP4M1 HOOK2 DMAP1 PRKAB1 AP4E1 RBL1 TIMM9 ZNF304 PHB1 STX10 NFAT5 DPM2 BLM CISH NDRG1 PINK1 SERTAD1 GSTP1 ARRB2 MRTO4 SLC2A1 PSMD14 SPAG5 MTHFR KIF14 DKC1 TBL3 CD3E NXT1 DGCR6 VAMP3 GADD45A ALG5 KDM5A H2BC12L RRAS GLA H2AC6 IFRD2 SLC2A4RG MAP2K7 ITGAL DDX41 HIF1A PDK3 CR2 SIGMAR1 DPM1 ANAPC10 TSEN34 HES1 LDHA ITGB1 PTGES3 GBP2 SEC61B SNRPD2 PSMD7 ENTPD7 MYCBP MAP3K1 SMAD7 CCNC M6PR RAB1A MTF2 HINT1 PPP1R3D TESK2 H4C14 H2AC18 VEGFA MSN IRF2 RABGEF1 CLN3 METTL13 RIGI PYCR1 RPS19 RSL24D1 SNRPA DDX11 STUB1 RBM3 ING1 RNF141 BAX MRPL10 CD164 RPL26 SLC25A4 U2AF1 MDM2 THRA DDB2 LIMS1 NUBP1 LIPT1 CDC25C FBLN5 HBP1 LAIR2 TXNRD1 NFKBIB UNC119 CHERP CCDC6 RPL15 LSP1 TIMM8A MACROH2A1 CRAT NAGA TULP3 ID3 H2AC13 SLC1A4 ZNF451 SNX5 PTDSS1 MAN2A2 FEZ2 CCNG2 PLAC8 MRPL40 SP4 MT2A PEX3 ARHGAP25 PSMD10 MYO1C PIGP FCHSD2 ADCY9 LNPEP RHEB GMIP SLC20A1 TAGLN2 IER2 FOSL2 PEX14 H2AX BIRC6 RHOG TGFB3 HDAC3 PSMD3 HERPUD1 SLC7A5 MMP15

Column: 13072_2019_278_MOESM3_ESM.xlsx-MYC_target_genes_TET1_TET2-Unnamed_6
Genes (664): ALDH1A2 ZNF217 HDHD5 PFKFB3 LRP5 CHRNA9 ZNF570 NBDY LSM4 LAMTOR2 BPNT1 SELENON CLDND1 IFNAR2 C8orf82 HOXA10 PEX39 C2orf76 ZNF583 FBXL14 CD79A GPR68 GNGT2 NID2 CRIP1 C1orf54 EGFL7 HAPSTR1 PIK3R1 ASPHD1 SLC38A6 C1orf122 ARFIP1 PROCA1 SLC25A1 MGRN1 FBXO34 SRR ERI1 NPW POLG2 MED26 GALNS SUSD4 NR2C2AP ZNF585B CHURC1-FNTB SLC25A22 NPEPL1 OVCA2 MALSU1 CCRL2 EFNA4 CCR4 EEF2KMT PRNP FBXL18 ORAI3 IL18R1 TESC YIPF6 UTP14C S1PR1 CHP1 TSEN15 IFFO2 RNF166 CCDC24 GADD45B CCNT2 ZBED1 BLVRA ZNF260 KCNK5 RBKS GPATCH8 GPT2 SULT1A4 RAB15 OAZ2 PLA2G4B ANTXR2 TXNDC5 DCAF5 FAM219B GPS2 GIMAP5 ARL4C RAB30 ZNF444 MATCAP1 TRIM22 GSTCD ZNF579 NOG DNAJB4 ZBTB8A FGFRL1 NCLN FAM193B CYTL1 ALCAM PUS7 RDM1 SESN1 TMEM273 ATP1B3 TSPAN32 SLC7A6 FAM110A WDFY1 SRP9 H3C14 H2AC8 FRS2 ANKRD11 RNF138 PRG2 CIPC BTD PELI2 RASA4 FAAH2 BYSL GOLGA8M LY75-CD302 HTATSF1 CRABP2 MRPL30 PDPR NFE2 AADAT INSIG1 PTGES3L-AARSD1 ZFX SH3TC1 LOC102724594 CNOT12 SIX4 GBE1 LBHD1 DEXI ADARB1 ZNF227 PI16 SGSM2 BMAL2 SETD9 TNFRSF4 ARRDC3 DNAAF3 CD4 CCDC120 BCL2L2-PABPN1 EDC3 ZNF331 ZFP90 INKA1 TSPYL2 IFITM1 PAQR6 MAPRE3 CTBP2 CXCL3 PCDHGB2 CEP44 STAP1 LBH DAZAP2 EFR3A MTLN ZNF395 H3C7 DMTN SORD RUMY1 CLEC11A CD58 ATP6V0E2 PGGHG NT5C WIPF2 C8orf58 MRC2 RAPGEF1 PAGE5 TARDBP CD244 VAMP5 POLDIP3 MAP2K2 PKIB IMMP2L GNPNAT1 COQ2 SLC35A4 PAQR3 OSGEP RRAGD CAPS ZNF181 GALNT3 CPA3 ZNF292 ADAMTS19 SACS APH1B JAM3 KHDC1 CHI3L2 ISCA2 SUMO4 POC1B-GALNT4 DAPK1 KANTR ALDH6A1 ZNF18 SH3PXD2A DUS3L ZNF254 OXSM GGT7 RAB12 MT1X SLC25A19 KAT6A LAT2 CD84 FBXO43 SLC39A13 METTL15 MKNK2 SCYL2 HOMER3 MEGF8 FSTL3 COMT ZYX ZNF41 PDLIM1 CNN3 TGIF2-RAB5IF POMT1 ZNF888 PTEN KCNH2 BRICD5 PIK3R2 MIER3 MGAT4A MAP1S KCNN4 GPA33 ADPRM CASTOR1 PRMT2IP H2AC21 CC2D1A FDX2 SNX7 UBASH3A ZNF473 TATDN1 RAD50 BSPRY QSER1 PIP5K1C EVI2A NOPCHAP1 C18orf32 GMPR2 UHMK1 NIP7 FBXO8 GFER F8A1 NCR3 ATOSB BEX3 REST ZNF527 RIOK2 ZNF641 ACSL5 ARHGAP33 TRIM39-RPP21 LST1 LGALS3BP TMEM216 B3GNT2 E2F6 ARID5A VANGL1 NPIPB11 PROSER1 DDIAS PXDN CCDC43 FBXL20 CTU1 SNAI2 RAVER1 LDAF1 RECQL4 THAP9 EFNA3 NAXD RSAD1 PTPRF EEPD1 IMMT SLC67A2 SNURF PVR TAB2 BCL2L2 KLHL8 STX8 H1-0 LIN37 FNBP1L LGALS12 MAP10 BIVM-ERCC5 SIRPG AGAP5 CDK3 HMHB1 PPAN-P2RY11 FAM171A1 H3C13 CXXC5 PDHX MDC1 ATP13A3 SRGN PIGV SOAT2 SZRD1 YKT6 ID1 RPL36A-HNRNPH2 MFAP3 P2RY11 DHRS11 PRKCI PDGFA CLTA ZNF737 ACOT2 SBK1 SHMT2 TMEM38B ZFP28 ZNF688 TNFAIP3 SLC25A46 H1-3 CKLF EOGT SEL1L3 CDKN3 RHOH ZNF324 HJURP EVPL EPSTI1 TAF1C C7orf25 PRKAR1A ADI1 G3BP1 PUDP RASA4B CAT APRT HMGCS1 STBD1 HCN3 AHRR RPL18A CTSG MAPK14 ARPC1A TMEM86B MSMO1 NCBP3 IL7R PRKACA ERC1 ZNF766 TOLLIP GTF2B DNAJB12 POGLUT2 CREB3L3 YWHAZ N4BP2 CLEC2B PLEKHB2 RGL4 FGFBP3 DTWD2 WDR6 PRSS57 ZC4H2 ANKRD33B YY2 ACKR3 ARSA DHRS2 SLC37A4 LPCAT3 THEMIS GEN1 HIKESHI INSIG2 SEC61A1 EXD2 ZNF800 YTHDF3 CD38 FBXL12 TLE2 HCST RNF167 CYTH4 HSPB6 CENPA CPTP AGA SYCE2 GCH1 TPM2 CHCHD10 TLE6 SH3RF3 ANKRD13B RTEL1 ANXA5 AKIRIN1 TLCD1 SPIN2B ZNF548 SMIM13 COTL1 SMPD3 BTBD6 DMAC1 KLF2 SELPLG PSMB2 USP31 CCL5 SPRYD3 MARVELD1 RHOQ PNKD SLC36A1 ZNF518A PTK2B ADNP ABCG2 SMIM17 DCTPP1 COPS4 ESRRA MDM4 NCK2 PLAAT4 SOCS4 TTPAL IRGQ CITED2 TACC1 RCSD1 MLC1 DYNLT2B RTN4RL1 FAM89B LNP1 DYNLT2 COPS8 MAD2L1BP FDXACB1 TRIM45 BTN3A1 BCL11B FAM219A TMEM97 APLN TSHZ1 CYBRD1 MINDY2 SH2B2 TYW5 LENG8 ARMC6 MPND IPO4 TMEM256 KLF3 LY6G5B WWC1 ATRIP ZNF613 ZNF296 LDAH GFI1 ZC3H11A BHLHE40 TAS2R14 TMEM267 MRPL43 KANK2 ZNF551 GAL3ST4 FIBP DHFR2 RGS18 CBFA2T3 GUCD1 ZFP1 ASH1L COPS7A PRKAG1 EEIG1 KMT5C DIS3L KLHL24 GTPBP10 SLMAP TMEM80 BACC1 TM7SF2 HRAS RCBTB2 SLC44A1 ATXN7 DCPH1 SC5D PRIM2 CARD16 SLC27A2 INO80B ASB8 MPST TRIM34 TMEM229B SCARF1 DHCR7 SELL H4C15 MRFAP1 ZNF625 H3C4 SLC35B2 CHD9 FAM222A MUSTN1 DNAJC12 SORBS3 B4GALNT1 H2AC4 CANT1 ARHGEF18 POU2F2 IRX5 CHURC1 PDE6G GCSAML PSMA8 SLC25A37 MAML3 BIVM TREX2 FAM133A WDR1 GYS1 ZNF491 VAMP7 IFT80 AMIGO3 TNNC1 RAB24 VMAC CCDC92 TGOLN2 SERF1A LIN52 BTN3A2 PELP1 ZNF343 SLA2 STRA6 SMG7 SH2D2A PGLS ERLEC1 RIPK3 CXCR4 DICER1 LEPROT CEL ZNF84 PSMB9 SCAF8 PALD1 COG8 SNTA1 ZNF75A CCSAP RAB43 GTPBP6 TBC1D20 TMEM160 LPAR6 IFI6 HSD17B8 GZMA RAB40B JMJD7-PLA2G4B RPL17-C18orf32 SIGLEC12 HIC1 EBAG9 PEAK1 VAC14 ZFP82 PGAP1 BDH1 MFAP4 ZNF875 PARL BCL2A1 ACTR1A ICAM5 COL2A1 IFIT3 TBC1D3F CCDC69 ZNF439 APBB3 ENAH TMED8 SEPHS1 BCL11A NKIRAS1 TMEM222 ALG10 DSCC1 NLGN2 ZNF485 ZNF69 GIMAP7 DEPDC1 LTA FBXW9 NPPC RUMY2 H4C1 KCNRG MKI67 CDCA7

Column: 13072_2019_278_MOESM3_ESM.xlsx-MYC_target_genes_TET1_TET2-Unnamed_8
Genes (52): SPTAN1 SERF1B FSTL1 HMG20A H4C2 PDPK1 NMT1 H2AC7 AMPD3 PDCD10 CLCN6 DDIT3 DUSP6 PEX19 H2BC11 ATP6V1G2 CAST AHCYL1 BCAT1 CYTH2 MST1 SLC25A28 SCOC PYCR2 TCTA WDR46 HMOX1 FOSL1 C9orf43 SCML2 H2AC14 UPRT LTB IL1RAP FTH1 ID2 SLC16A1 BLZF1 PRPS2 GNA12 CD48 MFNG ABI3 YWHAH SPARC CAPZA1 PEX11B H2BC14 LZTFL1 H4C13 VAMP1 PPP1R12A

Column: 13072_2019_278_MOESM3_ESM.xlsx-GSEA_TET1-CCRF-CEM_SCR_vs_TET1
Genes (272): RPL14 UTP14C EXOSC7 PIH1D1 EIF6 RPL3 SDAD1 RBFA URB2 RPS6 THUMPD1 NLE1 ISG20L2 XRN2 RRP1 MALSU1 UTP11 NOA1 SBDS MPHOSPH10 RPL7 RPL6 TRMT61B RPS8 DDX51 FBXW9 ZNF622 POP4 WDR37 MTG1 TRAF7 ABCE1 NOL10 NOP53 BUD23 NSUN4 TRMT112 YAE1 RPS7 DDX56 NUP88 RPS9 FRG1 NVL PAK1IP1 RPL12 MDN1 WDR18 NOL9 EXOSC1 GTPBP10 SENP3 RPS24 EXOSC10 PWP2 RPL7L1 EXOSC6 DHX37 RRP36 RRP15 MRM1 EXOSC4 PDCD11 SURF6 DDX47 EXOSC3 MRPS11 RPL11 GTPBP4 RPL26L1 EBNA1BP2 TSC1 WBP11 RAN NPM3 BCCIP RPS16 EIF2A RPS14 XPO1 AATF KRR1 DIS3L2 NOC2L RIOK2 MRPL10 DKC1 PES1 DCAF13 TEX10 TARBP1 NOP14 MRTO4 NIP7 BYSL RPUSD2 RPL7A LSM6 DROSHA NMD3 RIOK1 RIOK3 UTP3 EXOSC5 C1D KRI1 RRP1B UTP23 DHX30 UTP4 SAMD15 DDX31 UTP15 NOL6 RPS27L NOM1 TSR1 NGDN MTERF3 UTP6 RPL34 SETD4 SRFBP1 PA2G4 MRPS7 RRP9 RPF2 NSUN3 RPS15 GTF3A DDX3X RIOX2 ERI1 PPAN-P2RY11 RRP7A ZNF593 MRPL1 NAF1 GNL3 IMP4 NHP2 DIS3 ZNF658 WDR55 RPS27 UTP20 METTL15 TFB2M BTRC DIS3L RRP8 RPSA EIF4A3 DDX28 GNL1 NPM1 BOP1 DDX49 WDR3 RPUSD1 EXOSC8 MTG2 RPL27 RPL23A RRN3 IMP3 NOB1 NSA2 NOP58 EXOSC2 NAT10 GTF2H5 PELP1 RPS17 RPF1 RPS10-NUDT3 RPL35A MTERF4 MAK16 NOL8 RSL1D1 UTP18 RPS18 DDX21 TSR3 HEATR1 GEMIN4 RPL5 WDR46 LTV1 WDR43 TFB1M RPS21 FBL ZNHIT6 TSR2 NOC4L LSG1 BRIX1 EFL1 RPS28 MPV17L2 MRPL11 RPL38 RPL35 METTL25B RPS19 PPAN NOLC1 REXO4 RRS1 LAS1L RPS10 CHD7 NOP56 DDX17 SAMTOR RSL24D1 TENT4B RPLP0 GNL2 WDR74 HEATR3 ERI3 SNU13 WDR36 FDXACB1 YBEY NOL11 LYAR C1QBP METTL16 RNASEL EXOSC9 SUV39H1 SART1 MRM3 WDR12 SIRT1 WDR75 RPS2 FCF1 RPS5 UTP14A RPL10A AAMP UTP25 RPL24 GNL3L DIMT1 ABT1 NOP16 NSUN5 RPL26 MRPL20 EMG1 ERAL1 DDX27 FASTKD2 MPHOSPH6 RCL1 MRM2 NOP2 FTSJ3 BMS1 GAR1 RPL10 TBL3 DDX52 MRPS9 NOP10 PIH1D2

Column: 13072_2019_278_MOESM3_ESM.xlsx-GSEA_TET1-Unnamed_2
Genes (136): DDX3X RPL29 UBA52 RPLP0 EIF2S2 RPL37 RPL8 RPS24 RPS17 RPL12 TICRR EIF2B3 RPL18A RPL27 RPL34 RPL13 RPS20 RPS6 RPS3 RPS4X RPS19 RPL23A EIF4E EIF3J EIF4A2 RPS15A RPL36 RPS11 RPS7 EIF3E RPL35A EIF3G EIF3C EIF4B RPS8 RPS14 RPL10 MCTS1 RPSA RPL21 PAIP1 RPS26 RPL18 RPL14 RPL22 EIF4G2 EIF3I MTFMT RPS12 RPS29 MTIF2 EIF4E2 RPS27 EIF4H EIF1B EIF2A RPL23 EIF2B5 EIF6 AGO2 RPL28 PABPC1 EIF2B2 RPL15 RPLP1 EIF2B4 RPL37A EIF5 EIF1 RPS23 EIF3L RPL13A RPL10A RPS2 EIF3M DENR EIF2S3 RPS15 ABCE1 RPL6 RPS3A RPL4 EIF3H RPL30 RPL35 RPL39 RPS9 EIF4G1 LARP1 RPL36A RPS25 EIF3B RPL24 RPS27A RPS16 RPL5 RBM4 RPL11 RPS28 RPL3 RPL27A DHX29 RPL9 EIF3F RPL19 RPL32 RPLP2 EIF3K EIF2S1 RPL7 YAE1 RPL38 RPL7A EIF2D COPS5 EIF4EBP1 EIF5B EIF3D MTIF3 RPS10 DHX33 RPL31 EIF1AD EIF3A RPS5 RPS21 EIF2B1 RPS18 RPS13 EIF4G3 RPL17 RPL41 EIF4A1 RPL26 EIF3CL EIF1AX

Column: 13072_2019_278_MOESM3_ESM.xlsx-GSEA_TET1-Unnamed_4
Genes (81): THG1L ELP4 TRMO AARS1 NSUN2 PUSL1 CTU1 NAT10 WDR4 TYW2 AARS2 TRDMT1 TRMT2B ELP6 MOCS3 ALKBH8 ELP5 DUS3L DUS4L METTL8 NSUN6 TRMT1 ELP2 CTU2 PUS1 RPUSD3 SEPHS1 MTO1 TRMT13 FTSJ1 TYW5 TRMT112 ELP1 QTRT2 URM1 MTFMT TRMT61A NSUN3 METTL2B TRMT1L DUS1L SSB TRIT1 THUMPD3 THADA TPRKB ALKBH1 RPUSD4 THUMPD1 LCMT2 OSGEPL1 TRUB1 METTL1 OSGEP PUS10 TRMT5 ADAT2 CDK5RAP1 YRDC TYW3 TRMT11 SEPHS2 DPH3 TRMT10A PUS3 THUMPD2 CDKAL1 TRMT44 DUS2 TRMT61B TRMU METTL2A TRMT10B GTPBP3 QTRT1 HSD17B10 TARBP1 TRMT6 ELP3 RPUSD1 TRMT10C

Column: 13072_2019_278_MOESM3_ESM.xlsx-GSEA_TET1-Unnamed_6
Genes (60): MRTO4 MDN1 NOP2 EIF2A RPL6 NSUN4 WDR18 RPL12 MRPS7 MRPS11 MRPL20 MTERF3 RPL11 DDX28 RPL38 BRIX1 BOP1 TRAF7 NLE1 RPS5 RPL3 ABT1 PPAN-P2RY11 ERAL1 RPSA RRS1 RPS19 RRP7A RPS27 NPM1 RPS10-NUDT3 RPL23A RPS27L RPL24 PPAN RPS17 RPS28 FASTKD2 RPL5 RPF2 SAMD15 RSL24D1 C1QBP NIP7 RPL10 MPV17L2 RPF1 SBDS DHX30 PWP2 NOP53 RPS10 EIF6 RPLP0 MRPL11 EFL1 DDX3X RPS14 MTERF4 RPS15

Column: 13072_2019_278_MOESM3_ESM.xlsx-GSEA_TET2-CCRF-CEM_EV_vs_ectopic_TET2
Genes (84): MED25 UHRF2 RPL23 MDM4 CNOT7 PLK3 TP53 SOX4 SETMAR E2F8 ATM CDC25C TFAP4 AKT2 BRCA1 GTSE1 E2F1 CCNK CDK5 CDK5R1 TFDP2 EP300 GADD45A ARID3A MIF CDK1 E2F7 MYBBP1A PML RPL26 ZBTB17 PCNA ZNF268 CNOT6 CNOT12 CNOT2 CDK9 CARM1 FOXO4 MDM2 AURKA CNOT3 PLAGL1 CNOT11 PIDD1 TFDP1 CNOT9 PRMT1 RGCC CRLF3 EVI2B CDK2 E2F4 HSP90AB1 POU4F1 CCNB1 CNOT4 RRP8 CDKN1B HMGN5 PKD2 PRKACA BAX CASP2 TRIAP1 BIN1 RBL2 TGFB1 BTG2 ZNF385A CDK4 FOXM1 PPP2R5B PCBP4 CHEK2 ID2 CNOT6L CALR CRADD MUC1 CNOT1 CNOT10 SLC25A33 CNOT8

Column: 13072_2019_278_MOESM3_ESM.xlsx-GSEA_TET2-Unnamed_2
Genes (66): MCL1 RAF1 TRADD ARHGEF2 TNFRSF10A GPX1 COL2A1 CTNNA1 TNF BCL2 RELA HMGB2 FASLG BIRC6 FYN NOS3 HMOX1 SH3RF1 ICAM1 ZMYND11 PSME3 GCLC SNAI2 TRAF2 TCF7L2 IFI6 NOL3 HSPA1A EYA1 SCG2 MAP2K5 PARK7 BRCA1 TNFAIP3 EYA3 ITGA6 BCL2L1 RB1CC1 STRADB PEA15 FAS HSPA1B TMBIM1 MAPK7 DAPK1 GSTP1 ITGAV PELI3 RFFL RPS6KB1 AKT1 PHIP ACVR1 RNF34 CFLAR SIAH2 TNFRSF10B TNFSF10 CASP8 TGFBR1 GCLM FADD HTT ZC3HC1 RIPK1 TERT

Column: 13072_2019_278_MOESM3_ESM.xlsx-GSEA_TET2-Unnamed_4
Genes (60): CITED2 UBC HSF4 MBTPS2 EGLN1 ATF4 HIGD1A CEBPB EP300 SIRT2 NFE2L2 NEDD4 ATF3 UBA52 KLF2 VHL MUC1 LIMD1 VEGFA ELOB HIF1A HIF1AN NCK1 CUL2 CHD6 SESN2 BAG3 ARNT ELOC JUN GCN1 DNAJB1 HSPA5 CA9 RBX1 HMOX1 ATF6B HSF2 ATF6 TP53 SIN3A CREB3L1 DDIT3 RBPJ UBB MAPK7 STOX1 NCK2 RPS27A NOTCH1 HSPA1A EGLN2 CREBBP TAF1 HSF1 BACH1 INO80 TMBIM6 CHEK1 CREB3L3

Column: 13072_2019_278_MOESM3_ESM.xlsx-GSEA_TET2-Unnamed_6
Genes (77): NRAS CTNNB1 EYA1 AKT1 PPP1R16B VASH2 PRKCA RREB1 PLCG1 TGFB1 STXBP4 ADAM17 SIRT1 MTOR EGFL7 PRKD2 HIF1A HMGB2 TNFAIP3 HRAS SRSF6 CFLAR NME2 ATP7A MYC KDM5B PDCD6 NOG F3 WDR48 NF1 GLUL ECM1 RTN4 MAP2K5 SCG2 B4GALT1 ZNF304 BAD HMOX1 NME1 APLN ZNF580 HMGB1 JUN TGM1 STAT3 MST1 GATA2 TGFBR1 AGGF1 JCAD RPTOR NOTCH1 CCL5 OSR2 IQGAP3 ARNT STOX1 RICTOR ID1 CYBA VEGFA XBP1 ANG MED1 PDPK1 PDCL3 FGFR1 VEGFB BMPR1A ITGA4 SIRT6 SP1 BMPR2 STAT5A MYDGF

Column: 13072_2019_278_MOESM3_ESM.xlsx-Sheet1-ACTR3
Genes (196): TMEM255B DLX1 BTN1A1 ST6GAL2 EDN3 H2AB1 IRAK3 TXN2 OMD USP17L13 EIF4A2 CCDC107 PRR20E USP17L30 GAGE12B RUFY3 GRIK4 CELF4 GLRX5 DEFB127 SV2B SPANXN1 USP17L28 PRH2 CD207 TCP11X2 ZNF132 PRR20B NCF1 PGA5 ENDOU KRT7 RPL32 KIAA0930 SLIT2 SUPT3H WWTR1 ONECUT2 S100A1 TAF9B VCX GHRL STK40 SH2D1B TFAP2C SPTBN4 PKMYT1 ZNF222 FLI1 NUDT16 DCTN2 NR2C2AP SPMAP1 ZBTB34 PARL MYPOP ANKRD66 KLHL42 PROK2 RND1 ZNF426 PRAMEF7 WDR45 USP17L20 THY1 TRIM64 USP17L29 PRR20A IL7 CLEC2B TBXAS1 LECT2 PGA3 SETDB2 NPIPA1 USP17L25 MICAL3 LRRC27 MAP1LC3A F8A2 DEFA1B CTNNBL1 DOCK1 TIMM29 PACC1 WDR74 SHISA2 USP17L18 FAM181B SLAMF7 PARP14 WSCD1 TMEM236 FAM221A POLR2J3 DTX2 AMPD3 USP17L24 SEZ6 RSRC1 SEC14L1 EPDR1 HSPA12B USP17L27 PDE4DIP DEFA1 USP17L21 RCAN1 USP17L11 NCAN USP17L5 HAND1 LRRC4 ASIC3 NPIPB3 C12orf57 MESP1 H2AB3 PARP2 NUAK1 TOMM20 MOV10L1 EIF4E3 GAGE12F GSC PRAMEF8 CRISP1 GCSAML PPP4C SPDYE2B CSKMT BTAF1 LCP1 C5AR2 CASKIN1 ST6GALNAC5 HS1BP3 PPIP5K1 USP17L12 BAALC ANK3 SRCIN1 KRTAP10-9 VPS54 PRR20C SPANXB1 FRMD5 ST8SIA6 RPS2 GRIA3 LSS TBCE DCDC1 SOX30 PDE1C USP17L26 FHIT OR6B1 SFRP1 SRL RLIM GSTA4 CCDC181 UCN BMAL1 LSP1 CD164L2 SPDYE2 FOXP1 TFR2 TRIM64B NAV3 MNS1 RPL10 KALRN MBD3L4 KNG1 TMEM220 CCL4 EPHB3 PRR20D FER1L6 MPPED1 GTSE1 INSM1 LRRFIP1 PITPNB SYT15 SGPP2 LMO2 MED22 F8A3 RASGEF1A SIN3A IRX6 LINC02210-CRHR1
